Gene lists read by software from the paper's tables and supplementary files (Rummagene). Names were converted to human gene symbols, whatever the organism studied; row order is not kept.

Genes (5): CYP1A2, CYP2B6, CYP2C9, CYP2D6, CYP3A4
Column: archdischild-2014-306853.nxml--Enzyme
Caption: in children that are dependent upon CYP3A4 for its metabolic breakdown are listed in **table 1**  Enzymes responsible for drug metabolismCYP3A4CYP1A2CYP2B6CYP2C9CYPC2C19CYP2D6

Paper: PMC4251165
